Paper: PMC6970031
Source: Rummagene, which extracts columns of genes from supplementary tables. Genes are given as human symbols even where the study used another organism, and not in the table's order.

Column: CAM4-9-745-s004.docx-0-Supplementary_Table_1_Mutations_included_in_the_OncoCarta_panel
Caption: for detection of a total of 238 possible mutations in 19 common oncogenes (Table **S1**)  Click here for additional data file
Genes (19): AKT1, BRAF, CDK4, RET, FGFR3, PIK3CA, HRAS, FLT3, KIT, AKT2, PDGFRA, KRAS, JAK2, NRAS, FGFR1, ERBB2, ABL1, MET, EGFR
